Paper: PMC11479552
Gene lists read by software from the paper's tables and supplementary files (Rummagene). Names were converted to human gene symbols, whatever the organism studied; row order is not kept.

Column: 13048_2024_Article_1530.nxml-Table_3-Gene_symbol
Genes (20): ACCSL, ACTB, ACTG1, ENO1, GAPDH, HSPB1, INHA, MT-CO1, MT-CO3, RPL18A, RPL7A, RPLP0, RPLP1, RPS15, RPS5, SRGN, TPT1, UBB, VIM, ZP3

Column: 13048_2024_Article_1530.nxml-Table_3-Gene_symbol_1
Genes (20): ACTB, ACTG1, ENO1, GAPDH, HSPB1, INHA, MT-ATP6, MT-CO1, MT-CO3, MT-ND2, MT-ND3, RPLP0, RPLP1, RPS15, RPS5, SERPINE2, SRGN, TPT1, UBB, VIM

Column: 13048_2024_Article_1530.nxml-Table_4-Name
Genes (16): ANXA8L1, C1QTNF5, COL3A1, DRD5, EFNA3, EMP1, GAST, MMP2, TEAD4, TLX3, TMEM26, TNFRSF13B, TNFRSF8, TNFSF4, VSX1, XCL1

Column: 13048_2024_Article_1530.nxml-Table_5-Gene_symbol
Genes (19): GSTA1, HSPB1, INHA, INHBA, MT-ATP6, MT-ATP8, MT-CO1, MT-CO2, MT-CO3, MT-CYB, MT-ND1, MT-ND2, MT-ND3, MT-ND4, MT-ND4L, MT-ND5, MT-ND6, SERPINE2, SRGN

Column: 13048_2024_Article_1530.nxml-Table_5-Gene_symbol_1
Genes (18): GSTA1, INHA, MT-ATP6, MT-ATP8, MT-CO1, MT-CO2, MT-CO3, MT-CYB, MT-ND1, MT-ND2, MT-ND3, MT-ND4, MT-ND4L, MT-ND5, MT-ND6, RPL18A, RPLP1, SCN2A

Column: 13048_2024_Article_1530.nxml-Table_6-Name
Genes (18): ACCSL, CABLES1, CCDC13, CIDEC, DNAH10, DNAH11, DNAH6, GASK1A, HBB, LRRC71, NKX2-3, NRN1, PLEKHS1, SCN2A, TMEM151B, WNT2, ZNF831, ZP2

Column: 13048_2024_1530_MOESM1_ESM.xlsx-Supp_Table_2-Supp_Table_2_Differentially_expressed_genes_in_the_oocytes_from_the_summer_compared_to_the_winter_groups
Genes (1292): A2M, A4GALT, ABCA13, ABCA4, ABCC2, ABCG5, ABCG8, ABHD12B, ABHD2, ABLIM3, ACCSL, ACP5, ACP6, ACSL4, ACTA2, ADAD1, ADAM12, ADAM15, ADAM28, ADAM8, ADAM9, ADAMTS1, ADAMTS10, ADAMTS14, ADAMTS4, ADAP1, ADGRA2, ADGRB1, ADGRG1, ADPRS, AEBP1, AEN, AFAP1, AFF4, AGRN, AHCYL1, AHDC1, AHNAK, AHSG, AIF1L, AK1, AK8, AKAP13, AKIP1, AKNA, ALDH6A1, ALG10, ALOX12, AMACR, AMDHD1, AMIGO2, AMIGO3, AMOTL2, ANAPC10, ANGPTL4, ANKRD1, ANKRD29, ANKRD50, ANKRD55, ANO8, ANTXR1, ANTXR2, ANXA1, ANXA2, ANXA8L1, AOPEP, AP1M2, AP5B1, APH1B, APOA1, APOB, APOBEC2, APP, APRT, APTX, AQP3, ARAF, ARFGAP3, ARHGAP28, ARHGAP31, ARHGAP36, ARHGDIB, ARHGEF10, ARHGEF12, ARHGEF17, ARHGEF2, ARHGEF26, ARHGEF40, ARHGEF5, ARHGEF6, ARL6IP5, ARMC2, ARMC7, ARMCX3, ARPP21, ARVCF, AS3MT, ASF1B, ASS1, ASTL, ATAD3A, ATOH7, ATOH8, ATOSB, ATP10B, ATP13A3, ATP8B2, ATXN7L3, AUNIP, AURKC, AXL, AZIN2, B3GALT2, B3GNT8, B3GNT9, BACH1, BAHCC1, BAIAP2, BBX, BCAM, BCL2L14, BCL6, BCR, BDKRB2, BICDL1, BICDL2, BIN1, BIRC3, BLTP3A, BMAL1, BMP15, BMP2, BMP4, BOD1, BOK, BPGM, BPNT2, BRF1, BTBD3, C1QTNF1, C1QTNF5, C1S, C3, C6orf52, CAB39L, CABYR, CACNA1G, CADM1, CADM4, CALD1, CAMK1G, CAMKV, CAMSAP2, CAPG, CAPN14, CAPN2, CAPN5, CAPNS1, CAPS, CASP8, CASR, CAST, CASTOR1, CAVIN1, CAVIN3, CBFB, CBLN3, CBR3, CBR4, CCDC116, CCDC181, CCDC42, CCDC71L, CCDC80, CCN2, CCNC, CCND3, CCNI2, CCNL1, CCNO, CCNP, CCNQ, CD109, CD164L2, CD2AP, CD44, CD46, CD52, CD68, CD74, CD83, CD9, CD99, CDC25C, CDC42EP1, CDCA2, CDCA8, CDCP1, CDH11, CDH17, CDH2, CDH8, CDK5R2, CDKN1A, CDKN1C, CDR2L, CDX1, CDX2, CEACAM19, CEBPB, CEBPD, CECR2, CELF2, CEMIP, CENPL, CENPV, CERK, CERS3, CERS4, CFAP126, CFAP161, CFAP54, CGRRF1, CHCHD7, CHD3, CHST15, CHST2, CIART, CIDEA, CILK1, CIMAP1B, CISH, CITED2, CITED4, CKAP4, CKMT1A, CKS1B, CLDN1, CLDN3, CLDN5, CLDN7, CLEC14A, CLEC18C, CLEC4G, CLIP2, CLMN, CLP1, CMTM3, CNBD2, CNKSR1, CNNM2, CNOT12, COL12A1, COL15A1, COL18A1, COL1A1, COL1A2, COL27A1, COL2A1, COL3A1, COL4A1, COL4A2, COL4A5, COL5A1, COL5A2, COL5A3, COLEC12, CORO1A, CORO1C, CORO6, CPA1, CPEB1, CPEB2, CPN1, CPNE3, CPNE8, CPT1A, CRABP2, CREB3L1, CRH, CRIP1, CRYAB, CRYBB1, CSF1, CSPG4, CSRNP1, CSRP1, CSRP3, CTHRC1, CTSA, CTSD, CTSH, CTSK, CUX2, CXADR, CXCL12, CXCL16, CXCL2, CXCL3, CXXC5, CYBA, CYLD, CYP11A1, CYP19A1, CYP26B1, CYP27A1, CYP51A1, CYRIA, DACT1, DAPK1, DAPP1, DBNDD2, DCAF11, DCBLD2, DCHS1, DCN, DDAH2, DDX25, DDX5, DEPDC7, DES, DHCR24, DHCR7, DHX35, DIP2C, DIRAS2, DISP3, DKK1, DLC1, DLK2, DLL1, DNAI2, DNAI4, DNAJB9, DND1, DOCK7, DOK4, DOK5, DOK7, DOLPP1, DPH7, DPP7, DPPA3, DPYSL3, DRC7, DRD5, DSC2, DSG2, DSP, DTX2, DUSP14, DUSP15, DUSP5, DYNC1H1, DYNC1I1, DZIP1L, ECE1, EDARADD, EFEMP1, EFHD2, EFNA3, EFNB1, EFNB2, EGR3, EGR4, EHD3, EIF2AK2, EIF4E1B, EIF4EBP1, EIF5, ELMO1, ELMO3, ELN, ELOVL3, EMILIN1, EML1, EMP1, ENPP5, EPB41L1, EPHB4, ERBB2, EREG, ERP27, ESPN, ESR1, ETF1, ETS1, ETS2, EYA1, F11R, F5, FADS3, FAM117A, FAM135A, FAM171A1, FAM193B, FAM3C, FAM78A, FANK1, FAT1, FBLN1, FBXL7, FBXO11, FERMT3, FGF16, FGFR1, FHIT, FHL3, FIGLA, FJX1, FKBP3, FKBP6, FLNA, FLNB, FLRT3, FMOD, FN1, FNDC4, FOXR1, FRZB, FSCN1, FSTL3, FXYD1, FZD4, FZD6, GALC, GALM, GALNT16, GAS1, GAS6, GAS7, GAST, GATA6, GATM, GBA1, GBX1, GCNT1, GDF11, GDF9, GFPT2, GFRA2, GGCX, GGTA1, GINS3, GIPC1, GJA4, GJA5, GJB2, GJB3, GJB4, GLA, GLB1, GLDN, GLI3, GLIPR1, GLIPR2, GLRA1, GLRX, GNAQ, GNG2, GNG4, GNG7, GNL3L, GNPTAB, GOLGA7B, GPC1, GPLD1, GPM6B, GPR160, GPR179, GPR83, GPR84, GPRC5B, GPSM1, GPX8, GRAMD2B, GRAP2, GREB1L, GRHL3, GRHPR, GRIA3, GRID1, GSN, GSTA5, GTSF1, GYPC, H1-8, H2AC18, H6PD, HCK, HECA, HERPUD1, HES4, HES7, HEXIM2, HEYL, HHIP, HIGD1C, HIPK3, HIVEP2, HNF1B, HNRNPAB, HNRNPLL, HOMER1, HOOK2, HOXB3, HOXD9, HS1BP3, HS3ST1, HS3ST2, HSD3B1, HSD3B7, HSH2D, HSPA13, HSPB7, HSPG2, HTRA1, HTRA3, IBA57, ICAM1, ID3, IDS, IER3, IFI30, IFIT5, IFITM10, IFNAR1, IFNAR2, IFNGR2, IFT38, IGF2, IGF2R, IGFBP5, IGFBP6, IGFBP7, IL15RA, IL17RA, IL18RAP, IL1R2, IL27RA, IL2RA, IL2RB, IL4R, IL6R, IL6ST, ILDR2, INHA, INHBA, INKA2, INPP1, INPP5A, INPP5E, INSYN2A, IPMK, IQCE, IRAG1, IRAG2, IRF1, IRGQ, IRS1, IRX4, ISLR, ITGA5, ITGA7, ITGAV, ITGB1, ITGB5, ITIH5, ITPKA, ITPKC, ITPR3, JADE2, JAG1, JUP, KANK2, KCNE4, KCNH1, KCNMB4, KCNN3, KCNN4, KCTD12, KDF1, KHDC3L, KHNYN, KIAA0232, KIAA1671, KIF21B, KIF5A, KIF5B, KIRREL1, KITLG, KLC3, KLF13, KLF3, KLF5, KLF9, KLHL17, KLHL25, KLHL32, KLRG2, KMT2A, KMT5A, KPNA4, KRT18, KRT19, KRT8, L1CAM, LACTBL1, LAD1, LAMA1, LAMA5, LAMB1, LAMB3, LAMP3, LAPTM4B, LARGE1, LASP1, LBX1, LDHC, LDLR, LDLRAD3, LFNG, LGALS3BP, LGALSL, LHB, LHX2, LHX8, LIF, LIG1, LIMS1, LITAF, LMCD1, LMF1, LMO1, LMO3, LMTK2, LMX1B, LOXL2, LOXL4, LPAR1, LRATD2, LRP1, LRP10, LRP8, LRRC15, LRRC75A, LRRC8C, LRRFIP1, LTC4S, LUM, LURAP1L, LUZP1, LUZP2, LY6E, LYPD1, MACROH2A2, MADCAM1, MAEL, MAF, MAFB, MAFF, MAGED4B, MAGEH1, MAGT1, MAML2, MAMLD1, MAN2A2, MAP1A, MAP1B, MAP1LC3C, MAP3K1, MAP4K1, MAP7D1, MAPK13, MAPK15, MARCHF3, MARCKS, MARCKSL1, MASP1, MATN2, MBD2, MBNL1, MBNL2, MCOLN2, MDFI, MDK, ME3, MEF2A, MEI1, MEIS1, MELK, MERTK, MESP1, MEX3D, MGAT5B, MGST1, MGST3, MICALL2, MID1IP1, MIDN, MINDY1, MINDY4, MINPP1, MISP3, MITF, MLLT6, MMD, MMP11, MMP14, MMP15, MMP17, MMP19, MMP2, MMP9, MNX1, MOS, MPIG6B, MRAP2, MRGPRX2, MRO, MSRB1, MSRB3, MST1R, MSX1, MSX2, MTA2, MTCL1, MTUS1, MUL1, MXRA5, MXRA8, MYB, MYCL, MYEF2, MYH7B, MYH9, MYO5A, MYO6, MYO9B, MYOF, MYOM3, MYPN, MZB1, NAB1, NAB2, NAGA, NCALD, NCAM1, NCEH1, NCF2, NDNF, NDP, NDRG1, NDUFAF4, NEB, NECTIN2, NEDD4, NEFL, NEIL2, NEIL3, NELL2, NFE2L3, NFKBIZ, NIBAN2, NIN, NKX2-8, NKX3-1, NKX6-2, NLRP1, NLRP14, NLRP5, NMI, NOBOX, NOD1, NODAL, NOL12, NOTCH1, NOTCH3, NOTO, NPM2, NPR3, NR0B1, NR1D2, NR1I2, NR2F1, NR3C2, NR4A1, NRIP1, NRIP3, NRP1, NSG2, NT5C3A, NT5E, NTN4, NUAK1, NYNRIN, ODF2L, ODF4, OGFRL1, OLFML2A, OLFML2B, OLR1, OOEP, OOSP2, ORMDL3, OTUD1, OXT, P2RX1, P3H2, PABPC1L, PADI6, PALM3, PAM, PAPPA, PARD6A, PARP8, PAX8, PCBD1, PCDH17, PCDH18, PCDH7, PCDHGC4, PCED1B, PCM1, PCOLCE2, PCSK1, PCSK1N, PCYT2, PDE6C, PDGFRA, PDGFRB, PDK4, PDLIM2, PDLIM3, PDLIM4, PDXP, PEG10, PEX5L, PGM2, PGPEP1, PHACTR3, PHF10, PHF2, PHF20L1, PHF8, PHLDB3, PHOX2A, PHYHIPL, PI4KA, PIEZO2, PIF1, PIGG, PIGK, PIGO, PIM1, PITHD1, PIWIL2, PKD2, PKIB, PLA2G4B, PLAT, PLAU, PLAUR, PLBD2, PLCB1, PLCD1, PLD3, PLD6, PLEC, PLEKHA4, PLEKHF2, PLEKHO2, PLGRKT, PLOD2, PLOD3, PLPP3, PLPP7, PLS3, PLTP, PLXDC2, PLXNA2, PLXNB1, PLXNB2, PMEPA1, PNPLA7, POC1A, POLM, POLR2J, PON2, POSTN, PPAN, PPEF2, PPM1K, PPP1R14A, PPP1R15B, PPP1R16A, PPP1R18, PPP1R1B, PPP2R5A, PRDM13, PRKAG2, PRKRIP1, PRKX, PRNP, PROS1, PRR19, PRR36, PRR5, PRR5L, PRRT1B, PSAP, PSTPIP1, PTBP3, PTGIS, PTK7, PTN, PTPN21, PTPRN, PTPRU, PTRHD1, PTTG1, PUM1, PVR, PVRIG, PXDN, PYGL, QPRT, QRICH2, QSOX1, RAB11FIP1, RAB17, RAB43, RADIL, RANBP6, RAP2C, RAPGEF2, RAPGEF3, RASD1, RASGEF1A, RASGRP2, RASSF4, RBBP6, RBFA, RBKS, RBM47, RBM7, RBPMS2, RBSN, RELN, REPS2, RGN, RGS16, RGS6, RHEBL1, RHOBTB3, RHOQ, RILPL2, RIMS4, RIN1, RIN2, RNASET2, RND3, RNF128, RNF135, RNF144A, RNF43, ROCK2, ROR1, RPGRIP1, RPP21, RPS6KA2, RRAS, RSBN1, RTN4, RUNX1, RUNX2, RUSC1, RUSC2, S100A11, SACK1H, SACS, SAMD11, SAT1, SAXO1, SBK2, SC5D, SCAMP5, SCARB1, SCARB2, SCD5, SCG2, SCRN1, SDC1, SDC2, SDC4, SELENOS, SELP, SEMA4C, SEMA5A, SEPTIN1, SEPTIN3, SEPTIN6, SEPTIN9, SERPINA5, SERPINB2, SERPINB8, SERPINH1, SETD2, SETD7, SEZ6, SFN, SFPQ, SFRP2, SGCD, SGK1, SGPP2, SH2D2A, SH2D3C, SH3BP2, SH3PXD2B, SHD, SIK2, SIRPA, SIX1, SIX3, SLC10A4, SLC12A4, SLC12A8, SLC16A12, SLC17A1, SLC17A3, SLC17A5, SLC24A1, SLC25A22, SLC25A25, SLC25A29, SLC25A35, SLC25A37, SLC27A3, SLC27A4, SLC28A1, SLC29A1, SLC29A4, SLC30A3, SLC30A6, SLC33A1, SLC35E3, SLC35E4, SLC35F5, SLC35G1, SLC39A11, SLC39A3, SLC39A8, SLC43A1, SLC43A3, SLC66A1, SLC66A2, SLC6A4, SLC7A5, SLC7A9, SLC8A1, SLC8A2, SLCO4A1, SLITRK2, SMAD6, SMAD7, SMAD9, SMCO4, SMIM11, SMIM3, SMURF1, SNAI2, SNCA, SNX22, SOSTDC1, SOX4, SOX9, SP6, SPARC, SPARCL1, SPATA22, SPATS2L, SPDYC, SPEF2, SPHK1, SPINT3, SPMAP2L, SPNS2, SPOCK2, SPON1, SPON2, SPRY4, SPSB1, SPTB, SRGAP3, SRPX, SRPX2, ST3GAL1, ST3GAL5, ST8SIA4, STAMBP, STAP2, STARD13, STAT6, STEAP1, STEAP2, STK38L, STOM, SULT1A1, SULT4A1, SUSD3, SUV39H1, SYCP3, SYN3, SYNE1, SYNGR1, SYT1, SYTL3, TACC3, TAGLN, TAGLN2, TAL1, TANGO2, TBC1D8B, TC2N, TCL1A, TCL1B, TDRD10, TDRKH, TEAD4, TENM4, TENT5A, TENT5B, TESC, TF, TFAP2B, TFDP1, TGFB1, TGFB2, TGFB3, TGFBI, TGFBR2, TGM2, TGM7, THAP9, THBS2, THRB, THY1, TIMP2, TLCD1, TLE3, TLE6, TLN1, TLX3, TMC6, TMED2, TMEM100, TMEM119, TMEM145, TMEM14A, TMEM150A, TMEM150C, TMEM160, TMEM163, TMEM165, TMEM169, TMEM176A, TMEM176B, TMEM200A, TMEM225B, TMEM235, TMEM254, TMEM26, TMEM278, TMEM35B, TMEM41B, TMEM54, TMEM64, TMEM74, TMEM91, TMEM92, TNFRSF12A, TNFRSF13B, TNFRSF1A, TNFRSF1B, TNFRSF21, TNFRSF8, TNFSF18, TNFSF4, TNN, TNS1, TNS3, TOB1, TP53I11, TP53INP2, TPBGL, TPM4, TPMT, TPP1, TRA2B, TRANK1, TRAPPC10, TREH, TRIL, TRIM35, TRIM50, TRIM77, TSHZ3, TSPAN15, TSPAN17, TSPO, TTC21A, TTC24, TTYH2, TTYH3, TUBA3E, TUBB6, TULP3, TVP23A, TYK2, TYRO3, UBASH3A, UBASH3B, UBE2J1, UBE2QL1, UGGT1, UPK3B, URGCP, USH2A, VAMP1, VASH1, VASH2, VASN, VASP, VAT1L, VAV2, VCAM1, VGF, VGLL3, VIPR2, VLDLR, VMA12, VPS36, VSX1, VWA1, VWA5A, WDFY4, WDR37, WDSUB1, WDTC1, WFDC2, WIPF1, WNT5A, WNT5B, WSCD1, WWC2, WWTR1, XCL1, XG, XIRP1, XKRX, YBX2, YPEL4, ZAP70, ZAR1, ZAR1L, ZBTB1, ZBTB7A, ZBTB7B, ZBTB7C, ZC3H12A, ZCCHC12, ZCCHC24, ZDHHC14, ZDHHC20, ZGLP1, ZGPAT, ZMAT4, ZMIZ1, ZNF274, ZNF316, ZNF48, ZNF516, ZNF526, ZNF608, ZNF711, ZNF74, ZP3, ZP4, ZSCAN26, ZSWIM3, ZSWIM4

Column: 13048_2024_1530_MOESM1_ESM.xlsx-Supp_Table_3-Supp_Table_3_Differentially_expressed_genes_in_the_granulosa_cells_from_the_summer_compared_to_the_winter_groups
Genes (1999): A2M, ABCB6, ABCB8, ABI3, ABLIM1, ABLIM3, ABTB2, ACAP3, ACCSL, ACER3, ACOD1, ACOX2, ACP5, ACSL3, ACSL5, ACSM1, ACSS2, ACTA1, ACTA2, ACTB, ACTN1, ADAM10, ADAM33, ADAM9, ADAMTS19, ADAMTS2, ADAMTS3, ADAMTS9, ADAMTSL4, ADAMTSL5, ADCK2, ADCY7, ADGRA3, ADGRD1, ADGRE3, ADGRE5, ADGRG6, ADGRL2, ADHFE1, ADIRF, ADM, ADPGK, AEBP1, AEBP2, AGAP2, AGFG2, AGR2, AGRN, AGT, AGTR2, AHNAK, AHNAK2, AK6, AK7, AKIP1, AKNA, AKR1C4, ALAS2, ALDH1A2, ALDH1A3, ALG10, ALG6, ALG8, AMACR, AMDHD2, AMH, AMIGO2, AMPD3, ANGEL2, ANGPTL7, ANKRD1, ANKRD22, ANKRD29, ANKRD44, ANKRD65, ANKRD66, ANO1, ANO8, ANTXR1, ANXA3, ANXA8L1, AOAH, AOC3, AOX1, AP1AR, APBB1IP, APOOL, AQP1, AQP4, ARAP1, ARAP2, ARF4, ARHGAP15, ARHGAP25, ARHGAP28, ARHGAP30, ARHGAP4, ARHGAP45, ARHGAP9, ARHGDIB, ARHGEF3, ARHGEF5, ARID5B, ARL4D, ARL6, ARL6IP1, ARL6IP5, ARL6IP6, ARMC3, ARMCX5, ARNT2, ARPC1B, ARRB1, ARRB2, ARRDC2, ARRDC3, ARV1, ASB9, ASPM, ASTN2, ATAD1, ATF1, ATF3, ATF6B, ATL2, ATP11C, ATP1B3, ATP2A2, ATP2A3, ATP2C2, ATP5IF1, ATP5ME, ATP6AP1, ATP6AP2, ATP6V0B, AURKB, AZIN2, B2M, B3GLCT, B3GNT2, B3GNT3, B4GALNT4, B4GALT4, B4GALT6, B4GAT1, B9D1, BARD1, BASP1, BATF, BATF2, BBS5, BCAP31, BCAT1, BCL11B, BCL2A1, BCO2, BHLHE40, BHLHE41, BICC1, BICDL1, BIN2, BLK, BLM, BMP3, BMPR1A, BMPR2, BNC1, BPIFB1, BPNT2, BRINP1, BRIX1, BTG3, BTK, BUB1, BUB1B, C1D, C1GALT1C1, C1QB, C1QC, C1QL1, C1QTNF2, C1R, C1S, C2, C2CD2L, C3, C4A, C4BPA, C7, CA13, CA14, CA2, CABLES1, CALB2, CALD1, CALHM2, CALR, CAMK2G, CAMLG, CANX, CAPG, CAPRIN2, CAPS, CARD11, CARNS1, CARTPT, CASP4, CASTOR1, CAV1, CAVIN3, CAVIN4, CBLN3, CBR3, CBX3, CBX4, CBX8, CC2D1B, CCAR1, CCDC117, CCDC126, CCDC13, CCDC14, CCDC141, CCDC146, CCDC160, CCDC17, CCDC170, CCDC18, CCDC180, CCDC28B, CCDC39, CCDC40, CCDC60, CCDC80, CCDC85C, CCDC88B, CCL3, CCL4, CCL5, CCN1, CCN2, CCN3, CCN4, CCN5, CCNA1, CCNA2, CCNB1, CCNB2, CCNB3, CCNC, CCND3, CCNE2, CCNL1, CCR1, CCR3, CCR4, CD109, CD163, CD19, CD247, CD248, CD27, CD300A, CD302, CD320, CD34, CD37, CD3D, CD3E, CD4, CD44, CD48, CD5, CD52, CD53, CD6, CD68, CD69, CD72, CD74, CD79A, CD8A, CD8B, CD96, CD99, CDA, CDADC1, CDC20, CDC37L1, CDC42EP2, CDC42EP4, CDC6, CDCA2, CDH1, CDH12, CDH2, CDH3, CDH8, CDK1, CDON, CEACAM1, CEBPD, CELF2, CELSR2, CENPA, CENPC, CENPE, CENPF, CENPK, CENPN, CENPP, CENPQ, CENPU, CENPW, CEP126, CEP135, CEP44, CEP55, CEP57L1, CEP83, CERK, CERS4, CETN3, CFAP144, CFAP161, CFAP210, CFAP251, CFAP263, CFAP43, CFAP52, CFAP54, CFAP57, CFAP61, CFAP69, CFAP70, CFAP74, CFAP77, CFAP97, CFB, CFH, CFI, CGNL1, CGRRF1, CHEK1, CHI3L1, CHIC2, CHPF2, CHST14, CHST3, CHST8, CHSY1, CIART, CIBAR2, CIDEC, CIITA, CIMAP1B, CIP2A, CITED2, CITED4, CKAP2, CKS2, CLCA1, CLDN12, CLDN15, CLDN5, CLDN7, CLDND1, CLIC5, CLTB, CMKLR2, CMTM6, CNEP1R1, CNIH1, CNKSR3, CNN2, CNPY4, COBL, COL12A1, COL14A1, COL1A1, COL1A2, COL3A1, COL5A2, COL6A1, COL6A3, COL8A1, COLEC12, COLGALT1, COQ10B, COQ8A, CORO1A, CORO2B, CORO6, CORO7, COTL1, COX7A1, CPAP, CPE, CPNE2, CPQ, CPT1B, CRB2, CRELD1, CRELD2, CRIP1, CRY1, CRYBG1, CRYM, CSDC2, CSF1, CSF1R, CSF3R, CSGALNACT1, CSGALNACT2, CSNK1G3, CSPG4, CSPP1, CST3, CST6, CST7, CTH, CTSH, CTSW, CUEDC1, CX3CL1, CX3CR1, CXCL16, CXCL2, CXCL3, CXCL8, CXCR1, CXCR2, CXCR3, CXCR4, CXCR6, CYB561D2, CYBA, CYP2B6, CYP51A1, CYTH4, CYTIP, DAB2, DAPL1, DAW1, DBF4, DBT, DCDC1, DCDC2B, DCHS1, DCK, DCN, DDIAS, DDOST, DECR1, DEGS1, DEK, DENND1C, DENND2D, DEPDC1, DGKQ, DHDDS, DHFR, DHH, DHRS7, DHRS7B, DHX58, DIAPH3, DIPK2A, DISP1, DIXDC1, DKK3, DKKL1, DLD, DLGAP5, DLL4, DNAAF2, DNAH1, DNAH10, DNAH11, DNAH12, DNAH5, DNAH6, DNAH7, DNAH9, DNAI1, DNAI3, DNAI4, DNAI7, DNAJB11, DNAJB13, DNAJB14, DNAJB9, DNAJC15, DNAJC25, DNER, DNPH1, DOCK2, DOCK8, DOK2, DOLK, DONSON, DPH6, DPP4, DPY19L1, DR1, DRC1, DRC10, DRC11, DRC2, DRC3, DRC9, DSCC1, DSEL, DTL, DUS4L, DUSP5, DUSP8, DYDC2, DYNLRB2, DZIP1L, E2F8, EAF2, EBP, ECHDC2, ECM1, ECM2, ECRG4, ECT2, ECT2L, EDEM3, EDNRA, EEF1AKMT3, EFCAB10, EFEMP1, EFEMP2, EFHC1, EFNA1, EFNA5, EGFR, EGLN3, EGR1, EGR3, EHBP1L1, EIF4E, EIF5B, ELMO3, ELMOD2, ELN, ELOVL6, ELP4, EMC7, EMILIN1, EMILIN2, EML3, EMX2, ENC1, ENDOD1, ENHO, ENKUR, ENPP2, ENPP4, EPCAM, EPDR1, EPHA2, EPHB6, EPHX1, EPPK1, EPS8, EPS8L2, ERBB3, ERCC6L, EREG, ERG28, ERGIC2, ERI1, ERICH2, ERLIN1, ERMARD, ERO1A, ERP44, ERRFI1, ESCO2, ESRP1, ETAA1, ETS1, EVI2A, EVI2B, EVPL, EXO1, EXT2, EXTL2, EZH1, F13A1, F2, F2R, F3, FA2H, FAABTP, FABP5, FADS3, FAM107A, FAM107B, FAM110B, FAM111B, FAM131C, FAM171B, FAM174A, FAM174C, FAM216A, FAM216B, FAM3A, FAM53B, FANCD2, FAP, FAT1, FAU, FBLN1, FBLN2, FBP1, FBXL2, FBXO31, FBXO44, FCER1G, FCER2, FCGR1A, FCHO1, FCHSD1, FERMT3, FGD3, FGF18, FGF9, FGFR2, FGFRL1, FGL2, FGR, FHAD1, FHL2, FIBIN, FIGNL1, FIS1, FITM2, FKBP14, FKBP2, FKRP, FLI1, FLNB, FLOT1, FLRT3, FMNL3, FMOD, FN1, FNBP1, FNDC1, FOLR2, FOLR3, FOSL1, FOXJ1, FOXM1, FOXO4, FOXS1, FRMD4B, FSHR, FST, FUCA1, FXYD1, FXYD4, FXYD5, FYB1, FYB2, FYN, FZD2, FZD3, FZD7, G6PC3, GAB2, GADD45A, GADD45G, GALNT18, GAREM1, GAS1, GAS2L3, GAS6, GASK1A, GATA5, GBGT1, GBP2, GCLM, GCNT1, GDF1, GDPD5, GEN1, GET1, GFI1, GFRA4, GGCT, GGH, GGTA1, GIMAP4, GIMAP5, GIMAP8, GINM1, GJA1, GJA4, GLCCI1, GLG1, GLI2, GLIS2, GLRB, GLRX, GLT8D1, GLT8D2, GMDS, GMFG, GMIP, GMNN, GNAZ, GNB4, GNG11, GNG2, GNG7, GNLY, GOLGA7B, GOLM2, GOLT1B, GPAT4, GPATCH2, GPC4, GPM6A, GPN3, GPNMB, GPR132, GPR183, GPR68, GPSM2, GPSM3, GPX8, GRAMD2A, GRAP, GRAP2, GREM1, GRTP1, GSTA5, GSTT1, GSTT4, GTF2A1, GTSE1, GUCY2C, GYG2, GYPC, H1-10, H1-2, H3-3B, HACD2, HACD4, HAPLN3, HAT1, HAUS3, HBB, HBEGF, HCK, HCLS1, HDDC3, HECTD2, HELLS, HEPACAM, HEPH, HERC6, HERPUD1, HES1, HES2, HEXA, HIP1R, HJURP, HK3, HLTF, HLX, HMGB2, HMGCR, HMGN5, HMMR, HOMER3, HOPX, HOXA10, HOXA9, HOXB2, HOXB6, HOXD4, HOXD9, HRH2, HSD17B1, HSF2, HSP90B1, HSPA5, HYAL1, HYAL2, HYLS1, HYOU1, IBTK, ICAM3, ID2, IDO1, IER2, IER3, IER3IP1, IFI27, IFI27L2, IFI35, IFIT1, IFIT2, IFIT3, IFIT5, IFRD1, IFT70A, IFT74, IFT81, IGFBP2, IGFBP3, IGFBP6, IGSF3, IGSF5, IHH, IKBIP, IKZF1, IKZF3, IKZF5, IL12RB1, IL16, IL17D, IL17RE, IL1A, IL1B, IL1R1, IL1RN, IL20RB, IL21R, IL2RA, IL2RG, IL4R, IL7R, IMPA2, ING2, INHA, INHBA, INHBB, INKA1, INPP5D, INSIG1, IQSEC1, IRAG2, IRAK3, IRF2BP2, IRF4, IRF5, IRF7, IRF8, IRX5, ISG15, ISLR, ITFG1, ITGA7, ITGAL, ITGB2, ITGB3, ITGB7, ITIH5, ITK, ITPR3, ITPRID2, JADE2, JAG2, JAGN1, JAM2, JAM3, JAML, JCAD, JCHAIN, JDP2, JKAMP, JSRP1, JUNB, JUND, KANK2, KANK4, KCNH3, KCNJ8, KCNN2, KCNRG, KCNT2, KCTD11, KCTD18, KIAA2012, KIAA2013, KIF11, KIF14, KIF15, KIF18A, KIF20A, KIF20B, KIF23, KIF27, KIF9, KIFC1, KIT, KLF10, KLHDC1, KLHL13, KLK10, KLK8, KNL1, KNTC1, KPNA2, KPNA7, KRT15, KRT17, KRT19, KRT7, KRT73, KRT9, KTN1, KYAT3, LAMA4, LAMB3, LAMC1, LAMP2, LAMP3, LAMTOR3, LAPTM5, LARGE2, LASP1, LAT, LAT2, LBH, LBR, LCK, LCN2, LCORL, LCP1, LCP2, LDLR, LETM2, LGALS3, LGALS3BP, LGALS9, LGR4, LHB, LIMD2, LIMS2, LIN7C, LIN9, LIX1, LMAN2, LMAN2L, LMO7, LMOD1, LOX, LOXL3, LPAR6, LPCAT3, LPL, LRG1, LRIG3, LRP12, LRP4, LRP5, LRP8, LRPAP1, LRRC10B, LRRC17, LRRC23, LRRC36, LRRC3B, LRRC40, LRRC46, LRRC71, LRRIQ1, LRRK1, LRRN2, LRRN4, LRRN4CL, LSG1, LSP1, LTB, LTBP1, LTBP2, LTBP3, LTBP4, LTV1, LUM, LY6E, LY6G6C, LY6G6F, LY96, LYN, LYPD3, LZTFL1, LZTS1, MAD2L1BP, MAFB, MAFF, MAGEF1, MAGEH1, MAGT1, MAN1C1, MANF, MANSC1, MAP3K19, MAP4K1, MAP4K2, MAPK13, MAPK15, MAPRE2, MARCHF2, MAST3, MATK, MBD4, MBP, MCEMP1, MCM10, MCOLN1, MDFI, MDFIC, MED4, MED7, MEDAG, MEFV, MEGF6, MELK, MERTK, MESD, MEST, MET, METRNL, METTL18, MFAP2, MFAP3, MFAP4, MFAP5, MFGE8, MFNG, MFSD1, MFSD2A, MGME1, MGP, MICAL1, MICAL2, MICALL2, MIGA1, MILR1, MINDY3, MINPP1, MIS12, MIS18A, MIS18BP1, MITD1, MKI67, MLLT6, MLPH, MMD, MME, MMP2, MMP28, MNMIP1, MOB1B, MOB3C, MOB4, MOCOS, MORN5, MPDU1, MPHOSPH6, MPIG6B, MPP1, MRC1, MREG, MRGPRF, MROH6, MRPS18C, MS4A7, MSH2, MSLN, MSMB, MSMO1, MST1R, MSTN, MT-ATP6, MT-CO1, MT-CO2, MT-CO3, MT-CYB, MT-ND1, MT-ND3, MT-ND4, MT-ND4L, MT-ND6, MT1A, MT2A, MTDH, MTERF1, MTURN, MXD4, MYADM, MYB, MYF6, MYH11, MYL9, MYLK, MYO18A, MYO1F, MYO1G, MYO5B, MYOC, MYRF, MZB1, MZT1, NABP1, NADK2, NAGLU, NAIP, NAPRT, NAPSA, NCAPD2, NCAPG, NCAPG2, NCF1, NCF4, NCKAP1L, NCKAP5L, NCLN, NCSTN, NDC80, NDRG1, NDUFB1, NECTIN2, NECTIN3, NEDD1, NEDD9, NEIL3, NEK10, NEK6, NEU1, NFATC1, NFE2, NFKBIA, NFKBID, NGF, NHSL3, NIBAN1, NIBAN2, NID2, NKD1, NKG7, NKPD1, NKX2-3, NLRC3, NLRC5, NME9, NOCT, NOP53, NOP58, NOTCH3, NPC1, NPDC1, NPHS2, NPL, NPNT, NPR1, NPR3, NPTN, NR2C1, NR2F1, NR4A1, NRIP3, NRM, NRN1, NRP2, NSG1, NSL1, NSMCE2, NSUN3, NTM, NTN3, NTN4, NTRK1, NUDCD1, NUDT12, NUF2, NUMA1, NUP107, NUP37, NUPR1, NUS1, NUSAP1, NWD1, NXN, NXNL2, NXT2, OASL, OCIAD1, ODAD3, ODF2L, OGN, OLFML1, OLFML3, OLR1, OPA3, ORC4, ORC5, ORMDL1, OSM, OSR1, OSTC, OSTF1, OTOG, OXNAD1, P2RX5, P2RY1, P3H1, P3H4, P4HA1, P4HA2, P4HA3, PACC1, PACRG, PACRGL, PAK6, PALM, PALMD, PAQR4, PARP10, PARP3, PARVB, PARVG, PBK, PCBD2, PCDH10, PCDH8, PCDHGC3, PCED1B, PCLAF, PCNA, PCNX4, PCSK1N, PCSK6, PCYOX1L, PDCD10, PDCL2, PDE4B, PDIA3, PDIA4, PDIA5, PDIA6, PDK4, PDLIM1, PDLIM2, PDLIM3, PDPN, PEX2, PFDN4, PFKFB2, PFKP, PGAP2, PGF, PGLYRP2, PGM5, PGPEP1, PGRMC2, PHF24, PHGR1, PHLDA1, PHLDA3, PHLDB2, PHYHD1, PID1, PIGB, PIGF, PIGK, PIGT, PIGU, PIGW, PIH1D2, PIK3CD, PIK3IP1, PIK3R5, PIK3R6, PILRA, PIM2, PITPNM3, PKD2, PKHD1L1, PKIG, PKMYT1, PKNOX2, PKP1, PLCB2, PLCH1, PLD2, PLD3, PLEC, PLEKHA7, PLEKHG7, PLEKHS1, PLIN2, PLK2, PLK4, PLN, PLOD2, PLPP1, PLPP2, PLPP3, PLS3, PMCH, PMEPA1, PMP22, PMS1, PNCK, PNPLA6, PNPO, PODXL2, POFUT2, POGLUT2, POLD4, POLQ, POLR2K, PON3, POR, PPIC, PPIG, PPIL4, PPIP5K2, PPL, PPM1M, PPP1R12B, PPP1R16B, PPP1R3C, PPP2R2B, PPT2, PRAG1, PRC1, PRDX4, PREX1, PRF1, PRG4, PRIMPOL, PRKAG3, PRKCH, PRKCQ, PRKCZ, PROCR, PRPF38A, PRPF39, PRR11, PRR15L, PRR5L, PRRX2, PRSS2, PRSS35, PRXL2A, PRXL2C, PSD, PSD4, PSMB8, PSTPIP1, PTAFR, PTCH1, PTCH2, PTGDS, PTGER3, PTGER4, PTGES, PTGES3, PTGIS, PTGS1, PTHLH, PTK2B, PTN, PTP4A1, PTPN18, PTPN23, PTPN6, PTPN7, PTPRC, PTPRCAP, PTPRE, PTPRJ, PTPRM, PTPRO, PTPRQ, PTTG1, PVRIG, PXN, QSOX1, RAB13, RAB27A, RAB31, RAB36, RAB37, RAB3D, RAB3IL1, RAC2, RAD17, RAD18, RAD50, RAD54L, RAP1GAP2, RARG, RASA3, RASAL3, RASGRP1, RASGRP2, RASGRP4, RASL11B, RASSF10, RASSF5, RBM43, RBM7, RCE1, RCHY1, RCN2, RCSD1, RDH14, RECK, RECQL, REEP4, REEP5, RELL1, RESF1, RFLNA, RFT1, RFXAP, RGS1, RGS10, RGS14, RGS18, RGS19, RGS20, RGS22, RHBDL2, RHBG, RHOF, RHOH, RHOU, RIBC1, RIBC2, RILPL2, RIN3, RINL, RIOK2, RIOX1, RIPK3, RIPOR2, RMDN2, RMI1, RMI2, RNASE4, RNASE6, RNASET2, RND2, RNF103, RNF121, RNF139, RNF19A, RNFT1, ROBO1, ROM1, ROMO1, ROPN1, ROPN1L, ROR2, RORC, RPE, RPGR, RPL13A, RPL24, RPL28, RPL32, RPL35, RPL35A, RPL36, RPL37, RPL37A, RPL38, RPN2, RPS17, RPS23, RPS27, RPS28, RPS6KA1, RPS6KA2, RPS6KL1, RRAD, RRM2, RSAD2, RSBN1, RSPH10B, RSPH14, RSPH4A, RSPO1, RSRP1, RTN3, RUBCNL, RUMY1, RUNX1T1, RUNX3, RXYLT1, S100A1, S100A12, S100A13, S100A14, S100A2, S100A4, S100A8, S100A9, S100B, SAMD10, SAMHD1, SAMSN1, SAPCD2, SAR1B, SARAF, SARDH, SASH3, SAT1, SAXO4, SC5D, SCARB2, SCARF2, SCD, SCEL, SCG3, SCG5, SCHIP1, SCLY, SCML2, SCML4, SCN10A, SCN1B, SCN2A, SCN4B, SCN5A, SCN9A, SCO2, SCRN2, SCUBE2, SDC4, SDS, SEC11A, SEC14L3, SEC62, SEL1L, SELENBP1, SELENOS, SELENOT, SELL, SELPLG, SEMA3B, SEMA3C, SEMA4B, SEMA5A, SEMA6D, SEMA7A, SEPTIN1, SEPTIN6, SERF1A, SERGEF, SERINC1, SERPINB1, SERPINB6, SERPINE1, SERPINE2, SERPING1, SERTAD3, SERTAD4, SFN, SFRP2, SFRP5, SGCA, SGCB, SGCE, SGMS2, SGO1, SGO2, SH2D3C, SH2D5, SH3BGRL2, SH3BP1, SH3BP2, SH3KBP1, SH3TC2, SHBG, SHCBP1, SHOC2, SHROOM3, SIDT2, SIGIRR, SIGLEC10, SIGMAR1, SIL1, SINHCAF, SIRPA, SKA1, SKA3, SKIL, SLA, SLA2, SLAMF6, SLAMF7, SLC12A7, SLC12A9, SLC15A3, SLC16A1, SLC16A2, SLC16A3, SLC16A7, SLC17A9, SLC1A1, SLC1A3, SLC20A1, SLC25A25, SLC25A33, SLC25A6, SLC27A2, SLC29A1, SLC2A1, SLC2A3, SLC2A8, SLC30A1, SLC30A5, SLC30A6, SLC30A7, SLC31A1, SLC33A1, SLC35A1, SLC35A2, SLC35A3, SLC35A5, SLC35B1, SLC35B3, SLC35F5, SLC37A2, SLC38A10, SLC39A14, SLC39A2, SLC39A6, SLC40A1, SLC44A2, SLC49A4, SLC4A4, SLC52A2, SLC6A4, SLC6A6, SLC71A1, SLC9A9, SLCO4C1, SLF1, SLIT2, SLIT3, SLITRK5, SMAD4, SMC4, SMIM5, SMOC1, SMOX, SNAPC1, SNTB1, SNX14, SNX20, SNX25, SNX33, SOAT1, SOD2, SOD3, SOX17, SOX4, SP110, SP140L, SPACA9, SPAG17, SPAG6, SPATA18, SPCS2, SPCS3, SPDL1, SPEF1, SPI1, SPIB, SPINT2, SPIRE1, SPN, SPP1, SPPL2B, SPRY2, SPTB, SPTBN2, SPTSSA, SPX, SQLE, SRBD1, SREBF1, SREBF2, SREK1, SRF, SRGN, SRPRB, SRSF5, SRSF7, SSBP4, SSH2, SSR3, ST3GAL6, ST6GALNAC2, ST8SIA5, STARD5, STAT5A, STAT5B, STAT6, STC1, STEAP3, STIL, STK33, STK38, STK40, STRA6, STT3A, STT3B, STX11, SUCO, SULF1, SULT1A1, SUMF2, SURF6, SUSD3, SVEP1, SYBU, SYNPO2L, SYNPR, SYT11, SYT4, SYT5, SYTL1, SYTL2, TACC3, TACSTD2, TAF1D, TAF4, TAGAP, TAGLN, TAGLN2, TAL1, TAP1, TAPBP, TBC1D10C, TBC1D12, TBC1D2, TBC1D2B, TBC1D8B, TBXA2R, TCF23, TCIM, TCN1, TECPR1, TECR, TEF, TEKT1, TENT5A, TENT5B, TERF1, TEX30, TEX9, TF, TFB2M, TFEB, TFF2, TFF3, TFPI2, TGFB2, TGFBR2, TGIF1, TGM1, TGM3, THAP11, THBD, THBS2, THEM5, THEM6, THSD4, THY1, TINAGL1, TIPE2, TIPIN, TLCD5, TLR4, TM2D1, TM2D3, TM4SF1, TM4SF5, TM6SF1, TM9SF2, TMCO1, TMED1, TMED2, TMED4, TMED7, TMEFF1, TMEM106B, TMEM132A, TMEM135, TMEM138, TMEM140, TMEM14A, TMEM151A, TMEM151B, TMEM161B, TMEM165, TMEM168, TMEM17, TMEM176A, TMEM176B, TMEM179B, TMEM184A, TMEM185A, TMEM187, TMEM198, TMEM200A, TMEM204, TMEM208, TMEM212, TMEM232, TMEM237, TMEM259, TMEM267, TMEM33, TMEM37, TMEM38B, TMEM39A, TMEM41B, TMEM47, TMEM50A, TMEM54, TMEM60, TMEM67, TMEM97, TMT1A, TMTC2, TMUB2, TMX1, TNFRSF12A, TNFRSF1B, TNFRSF25, TNFSF10, TNFSF14, TNIP1, TNXB, TOMM7, TOPORS, TOR1AIP1, TOR2A, TOX, TP53BP2, TP53I3, TPP1, TPPP, TPX2, TRA2A, TRABD2B, TRAF3IP3, TRAM1, TRAPPC6B, TRAT1, TREM2, TREML2, TRIB2, TRIB3, TRIM54, TRMT10C, TROAP, TRPM2, TSC22D3, TSEN2, TSFM, TSGA10, TSNAX, TSNAXIP1, TSPAN15, TSPAN32, TSPAN6, TSPO, TTC13, TTC14, TTC21A, TTK, TTLL9, TTPA, TTR, TTYH1, TTYH3, TUBA4A, TUBB1, TUBB3, TUBB6, TVP23B, TWSG1, TXNDC12, TXNDC15, TYROBP, UBA7, UBALD1, UBASH3A, UBC, UBD, UBE2L6, UBE3A, UFL1, UGGT2, UNC5C, UPK3B, UPK3BL1, UPP1, UQCR11, UQCRH, USH1C, USP1, USP18, USP42, UTP15, UTP23, UVRAG, UXS1, VASP, VAT1, VCAN, VDR, VEGFA, VEGFC, VGF, VIPR2, VMA21, VMP1, VNN1, VPS26A, VPS37A, VSIR, VWA1, VWA2, VWA3A, VWA3B, VWA7, WARS1, WAS, WASF1, WDR17, WDR54, WFS1, WHAMM, WIPF1, WNK4, WNT10A, WNT11, WNT2, WNT2B, WNT9A, WTIP, XDH, XKR5, XPO1, XXYLT1, YAF2, YEATS4, YIPF1, YIPF5, YPEL3, ZAP70, ZBED5, ZBP1, ZBTB2, ZBTB33, ZC2HC1A, ZC3H12D, ZCCHC10, ZDHHC13, ZDHHC6, ZFAND2A, ZFAND5, ZFP36L1, ZFYVE28, ZMPSTE24, ZMYND10, ZMYND15, ZNF185, ZNF235, ZNF296, ZNF354A, ZNF621, ZNF624, ZNF644, ZNF711, ZNF831, ZNHIT2, ZP2, ZP3, ZSWIM9
